Paper: PMC13653474
Source: Rummagene, which extracts columns of genes from supplementary tables. Genes are given as human symbols even where the study used another organism, and not in the table's order.

Column: v1.xml-Table_5-Symbol
Genes (5): GC MMP12 PPRC1 SI STS

Column: v1.xml-Table_7-Symbol
Genes (6): GC MMP12 PPRC1 SERPINA5 SI STS
